Paper: PMC5302256
Source: Rummagene, which extracts columns of genes from supplementary tables. Genes are given as human symbols even where the study used another organism, and not in the table's order.

Column: foods-03-00403.nxml--Sample_Code; foods-03-00403.nxml--Sample_code
Caption: crocins is not perfect, as can be seen from the ratio DBtCROC/DBcCROC reported in **Table 3**  Medium DBtCROC/DBcCROC ratioABGRLASA1SA2SA3SA4SP1SP2TKHU
Genes (6): SP1 SP2 STAG1 STAG2 STAG3 TKT
